Paper: PMC11493794
Gene lists read by software from the paper's tables and supplementary files (Rummagene). Names were converted to human gene symbols, whatever the organism studied; row order is not kept.

Column: 10565_2024_9934_MOESM4_ESM.xlsx-KD_vs_TNF有无差异分析-Gene_Name
Genes (99): SESN2 BCL9 CDC42SE1 PANX1 CD82 SOWAHA VAT1L SARM1 H3C12 SHROOM3 ACTR5 CPTP RPP14 TMEM256 ADGRG1 WDCP TBC1D20 SLC7A11 MEIS1 IFRD1 CKAP2 SLC26A2 ANTKMT DNAJC16 EXOG BNIP3L RBM24 CCDC90B RGPD6 ADAT3 MITD1 UQCC6 PPM1E AGTPBP1 RFXAP PUDP COL5A1 CLN3 EPHB2 PLEKHM2 BACH1 GNA14 NGFR FBXO7 ADAMTS1 CLU RNF170 RAD51 TPD52L1 ELP4 FAM76A HMCES KIAA0319L ATP2A3 SLFN11 PYURF MAP3K6 DPP8 ZWINT SLC2A3 INPP4B PSD3 FOXC2 MRPS21 MAP3K7 B3GAT3 SMPDL3B FABP4 PLPP1 COA5 TM9SF1 LRRC14 GBP3 TSPAN14 ME3 PGBD3 SAMD9L ARG2 DMAC1 NABP2 KDM5B CAMK4 PODXL2 PDE5A THTPA GPT2 AS3MT DNAJC25 SLC61A1 SHFL GTF3C6 FTSJ1 PTPRJ WNK2 ZNF512B DNLZ POLR1H GALNT6 CHN2

Column: 10565_2024_9934_MOESM5_ESM.xlsx-KD_vs_TNF显著性差异分析-Gene_Name
Genes (1916): PRPF40B UMPS CD2BP2 PAFAH1B2 MCM5 MYC RIN1 IRF2BPL NOTCH2 NOC2L RAPGEF6 RAVER1 UBAP2 SLX4 SNIP1 SCML2 SCARF2 HNRNPM TENT4B GTF3C1 ULK1 ATF7IP CHAF1B URI1 IGF2BP1 AMOT CREB1 BOLA1 PGM3 ERCC6L BIRC2 GTF2F1 DNAJB6 ZCCHC17 RAB4A DNLZ BOD1L1 BACC1 CLSPN NFRKB PRPF38A DNAJC8 SUGP1 HNRNPLL CBX3 CIC CDCA8 CLTA DYNC1I2 TAF15 AP3D1 GFPT1 EIF3F CAP2 TAOK2 UTP18 CENPT PLEKHG5 NF1 PATL1 ARHGAP35 ITSN1 RPL18 WASHC4 NKAP ZNF507 TBCK SUV39H2 RB1CC1 STRN3 MAP4K4 RAB12 KHNYN CLEC16A PUM1 PBXIP1 MON1B CHD4 FAM76B MIA2 WDR59 RNF214 ABCC1 NDE1 SH2D4A NSUN2 GAPVD1 RNF8 DCBLD2 SHROOM3 SRP19 RPS27L HSF1 ZHX3 UNG TRA2A CDR2 FHL2 SNX1 SLC12A4 ZEB2 HIPK1 ATN1 IGF2R DIDO1 MIDEAS DDX10 DHX16 AAAS FNBP1 SUFU PLCD3 TFIP11 HSPB1 RPL4 SMG8 ERBIN KAT7 EPS8 USP24 TNRC6C PAK2 JMY NAV1 PURA ARHGEF10 CBY1 SPAG9 NUFIP2 SIPA1L1 IMPDH2 MLLT10 RPL14 VPS8 WDR46 CEP131 SKA3 CLN3 MATR3 EMSY MTA1 CHMP7 RFX7 SLC38A1 PSMD2 SIPA1L3 NECTIN3 STK26 MPZL1 PARP1 EDC3 RSBN1L EPHB2 DLGAP5 ACTB KPNA2 SRSF4 NAA30 TRIM25 YJU2B HIVEP1 TNRC18 REXO1 DNPH1 CCNT2 PI4K2A BBX RABGGTB ATF2 RCAN3 FRMD6 CALU IER3 TPX2 AKIRIN2 MED16 MSH6 CAMSAP3 UTRN UTP20 HDAC7 SYNPO BUD13 AATF PHF3 LARP1 TP53 PPAN PLEKHG3 NEURL4 PHLDB2 YTHDF2 CSTF3 DAB2 PGM1 SF1 ANKZF1 CDCA5 CTPS1 PALB2 PRPF40A HIRIP3 POLD3 ZBTB3 FBXL20 SEC13 HMGXB4 YAP1 MYCBP2 CNP MAZ KANK2 ARHGAP10 ARMCX3 RPS27 ZNF638 EAPP CARMIL1 NEMF H1-3 ARFGAP1 TTF1 FKBP3 TRAF2 MAPK7 FOXK1 TRAFD1 BAZ2A SNTB2 ITGAV CWC22 BOP1 RPL34 CDV3 GPN1 H4C16 CDK12 EP300 CIAPIN1 INF2 NECAP2 PGM2L1 METTL3 PHRF1 SLC16A1 SND1 WTAP SPTBN1 CAV1 EPRS1 UBE2O PHC3 UBL4A KLC2 STUB1 DTNBP1 KIF18B MACO1 TAMALIN NOB1 ARAP1 GLE1 KIZ PEA15 BAZ1A MACF1 RNPEP RANBP10 DKC1 USP16 DHX57 CARS1 ZNF408 ZNF592 IQGAP1 ZNF579 PEX1 RPL32 BABAM1 EIF3J SLC9A1 SLC35H1 AKAP8 SLC4A7 HNRNPK EFTUD2 EIF4B LEMD3 RBL2 PBDC1 RPS6 RFX5 EGFR PHAX PRKCH TOP2B H1-0 PARD3 CEP55 PALLD TOP2A PML ZFC3H1 POLA2 USP39 ARHGEF18 VPS4B MINK1 CAST NHSL2 ZNF598 CDK9 PRR14L PSEN1 ZFP36L2 KMT2A DNAJC5 CADPS2 NUMA1 ACD WRAP53 LAMTOR1 ARHGAP17 CBX4 PCBP2 CHMP2A EHD1 BUB3 SRSF7 PRKD2 PELP1 NUP98 UNK GSS PRKAR2B DNAJC1 MCM7 TRA2B LIN52 IRF3 CLK3 DPF2 OSBPL3 ESF1 NUP153 ELF2 RIC8B TMEM87A UBR5 ATXN2 EHBP1 FRYL ZFYVE16 MCM2 SP110 FBXO4 HMGCS1 PRIMPOL HMGN3 TWF1 ASAP1 RTN3 CRYBG3 CLDN11 CCDC6 RNF2 THRAP3 PLEKHA5 PNPLA2 SETMAR UBXN7 SSRP1 RCC1 H1-10 HASPIN ARHGEF2 KIF1B SSB ZNF84 STMN1 CENPF EPS15L1 MNT UBE2J1 SLC12A2 SIN3A WNK1 EPB41L3 TRIM11 PNN ACTN4 MPHOSPH10 RRP8 HSPA4 MCM4 FBXL19 AFDN PBRM1 ANKRD11 CAVIN1 HTATSF1 RPS28 CCNL1 ATXN2L NMD3 AFF4 SLC5A3 ZNF185 PDCL DCTN2 VPS50 PDLIM4 ZC3HC1 UBAP1 TMX1 ACIN1 NOSIP MAP2K2 PPFIBP1 RBM12B PNKP LMNA ZYX SENP3 TRIP12 MYBBP1A TRMT10A SPR EAF1 MRTO4 PRP4K OFD1 CDKN1A PPP1R12A DTD1 CLASRP KCTD12 HEATR1 CTR9 LRBA RNF123 CCDC15 SMC5 ITGA4 HMBS NFATC2IP ANTXR1 BIRC6 ILKAP ABCC5 NAP1L1 JMJD1C SETDB1 SUPT5H C5orf15 NAP1L4 ZBED4 SPECC1L ABI3 EIF3B NOL8 IFI16 MECP2 PEAK1 DNM1L GPRC5A CEP135 HSP90B1 KBTBD11 GOLGA5 RPL31 RESF1 TGFB1I1 CLINT1 BET1 KDM2A MAP3K4 EIF1 ARL2 FUBP1 SACK1G GCFC2 POP5 EIF4A3 DNMT3A SPIRE1 NOP2 BRD3 SMC3 TRIO THUMPD1 SMG1 AZI2 TRRAP EDC4 MICAL3 PRKD1 WDR44 USP1 HNRNPA3 TPD52 UIMC1 H3C12 LATS1 NBN NFIC EEF2K PURB TOR1AIP1 SNX17 CTNNBL1 SORBS3 HSPA4L PTOV1 PCM1 RMDN3 LIG3 YWHAQ SRSF11 ZW10 SMC6 STK10 SNX24 RBM15 ZNF664 KTN1 SIPA1 PAK1 USP14 PABIR2 SOS1 SLC25A11 THOC5 AARSD1 RNH1 CCDC102A SRRT CDC5L SMAD3 CCDC136 SP100 SLIRP FILIP1L PLEKHG2 MTFR1L DLC1 C9orf78 PDLIM7 MYO9B LARP6 DLG1 FNDC3A KMT2C KDM5A PRAG1 GLYR1 ALS2 NIPBL TMEM45A PAXBP1 TFPT SSBP3 PAK1IP1 ELF1 PPP2R3A UPF3B GLI4 SUDS3 GINS2 CUX1 TJP2 HSPH1 RBM5 RPLP1 CLTC YIF1A CDC40 EML3 SPTAN1 WDR77 NCOA3 LAS1L AGPS AHCTF1 RAPH1 EIF3G SPATS2L NUP35 ZC3HAV1 JADE3 FLNC PPP1R2B PAXX NUAK1 WAPL UBQLN1 XRN2 PTPN1 LTO1 ATP1A1 KAT6A WDR26 EI24 COG1 MSANTD3 ZDHHC5 L3MBTL3 POLR3E HCLS1 MAP3K7 ARID1A STARD13 GIGYF2 RAD51AP1 PRKDC KAT8 SLU7 UBA1 CPSF1 RPP38 STRAP GPRIN1 PPP1R13L NAA35 USP9X EIF4EBP1 SYAP1 CTTN PPP6R3 USP10 KCTD5 RFTN1 PCDH1 BAG6 CTTNBP2NL CLCC1 TMCC1 BPTF DBNL POLE CTNND1 ELF4 PPP1R12C SCAMP3 SEC31A NOM1 DSN1 SMARCC1 HTT DENND5A ZMYM4 HMGA1 ANKLE2 RSF1 EIF4G2 RPS2 CAMSAP1 RETREG2 PTGES3 LMO7 PDCD4 DMAP1 FNBP4 MAST2 TRIM24 YWHAE ATRIP AIDA TSR3 FBL TALDO1 DDX20 TASOR EZH2 MPRIP RRM2 KLC1 TMEM179B FAM117A RALGAPA1 RPRD1B VIRMA TAOK1 TSC22D4 RIOK2 SMAD2 EXOSC9 SCD SH3PXD2A ARFGEF2 GNG12 MAP1A TMEM63B RAB3GAP1 TMF1 DDB2 GBF1 TLE4 SMPD4 POM121 RFLNB CUL4B FOXC1 TFE3 HOMEZ ZCCHC9 MYO18A MBOAT7 BCAS3 ERCC5 HNRNPC HNRNPU SUZ12 HNRNPD DDX54 SRCAP WIZ TRAM1 H1-5 PPP1R35 KMT2D PDAP1 TASOR2 NUCLEOLIN MAGED2 MPHOSPH8 DCAF6 RPRD2 FASN SIK3 HERC2 DNAJC9 SYMPK LSM12 SUMO1 CORO7 FNDC3B DARS2 PA2G4 STK11IP SLAIN2 AKAP12 KRI1 RIPOR1 NEDD1 ABI1 PYCR2 TLE1 PRPF38B MEPCE WDR75 PIEZO1 ZNF624 FAM114A2 RAD54B DNMT1 ARHGAP5 KIAA0930 CLASP1 RAB14 NSFL1C SURF6 ABCA2 GGA3 LTV1 CCNK LRWD1 PHF8 TRPT1 YTHDF1 FAM53C EPB41L2 MAX CHD3 VCL KIF23 DDX41 NUP188 ZNF830 RBM6 PTMS SNCG SAFB2 H1-2 SQSTM1 DOCK4 KDM1A RNF213 GPAM EPS15 USP8 ZNF513 SNRNP200 CTNNA1 AKAP11 RICTOR FOXP1 CHLSN SCAF4 MAVS RPS10 BIN1 DYNC1H1 MKI67 LYST EPHA2 SLCO4A1 TRIM47 BZW1 RGPD3 KSR1 RSL1D1 RANBP2 NOLC1 SMARCC2 XPC RALGAPA2 CCM2 ZBTB38 PAK4 ICE1 SH3BP4 PARN BET1L MT2A CEP76 SLC4A1AP TCEAL4 HMOX2 MBNL1 LSM14A RBM4 TICRR PRR12 CAMKK2 STIM1 STRIP1 MTBP TOMM22 TPD52L2 GATAD2B MARCKSL1 EEF1AKMT1 DDX5 YY1 TACC3 NHSL3 DDX51 TFAM ARK2N ANLN MREG KANSL1 OSBPL11 CDCA7L AKAP13 DST FMN2 NUP107 NSMCE3 CSRP1 R3HDM1 GTPBP4 CPSF3 MAGEB2 RSRC2 SDCBP PBX2 APPL1 KIF15 CRTC2 ARHGEF7 FOSL1 SVIL SRSF5 CAMK2D FBRS JPT1 NCOA5 FHOD1 COIL FTSJ3 GATAD2A WDR20 ANKRD17 ATRX TPI1 OXSR1 ATG2B CREBBP ZNF48 PRKCSH FKBP15 SDE2 CD276 ATR LBH PSME2 SEPTIN6 SNRPD2 CHD6 UNC45A RAPGEF2 FMNL2 APBB2 UBR4 TNIK ZNF280C SRSF9 SETD1A SCAF8 POGZ BUB1B PRRC2B ELAVL1 NIBAN1 EEF1D MEX3D NCAPG MAP3K2 RPLP2 GPATCH4 RBMX ARHGEF26 RELCH TUBA1C DYNC1LI1 ABCF1 SH3KBP1 RPL18A TACC2 TSC2 SNX2 RAD18 SERBP1 NCOR1 NFKB1 G3BP1 KHSRP SAAL1 SETD2 EIF5 CD46 CTU2 DMTN GARRE1 MCRS1 GTF2B CLUH UCKL1 ANKS1A SPEN USP36 HMCES DCUN1D5 SPINDOC RALBP1 MTCL1 UFD1 CACTIN FAAP100 RBM10 NELFA NR2C2 TCEA1 COPB2 TVP23B TERF2IP DTX3L DOP1B NBAS FGD6 KDM5C ARID4B CDC26 DNAJC2 TP53RK CUL4A DAP WRNIP1 CTNNB1 PHIP MTMR6 SNRNP27 PHLDB1 CCDC97 TP53BP1 PDHA2 SRSF1 SAMD4A USP42 ARHGEF12 FRMD4A ZC3H18 BRIP1 WDHD1 SUGP2 ARHGAP1 PATZ1 NEDD4L CDK1 BUB1 MAP7D1 AFAP1 CHTF18 PELO ST13 GPS1 SF3B2 ITSN2 WIPF2 C2CD5 MAP1S CAD CDK7 POLR1F YTHDC1 U2AF1 BAZ1B ZCCHC8 BRD7 CAPRIN2 TACC1 TMEM209 STAU2 CARHSP1 PTDSS2 THOC2 LIG1 PLCG1 RAB34 SEC62 HEXIM2 TOE1 CFL1 RFC1 PAPOLG RBMXL1 ABL1 FLII ITPR3 WASHC2C DENR IQSEC1 NCBP3 PGAM1 SAFB LENG1 CAMSAP2 PPP6R2 RBM14 TCP1 NUP50 SPAST ZC3H8 EXOC4 ZFHX4 RPL12 CNOT12 CCDC93 LMBRD1 ARPP19 KIAA1143 RAD50 TMSB4X SCRIB TTLL12 COPE PHF2 CTDSPL2 PDPK1 SHKBP1 NAT10 LARP7 PCNT HNRNPUL1 TLK2 MYH9 RBM39 ZNF609 MYL12A HNRNPA1 ZKSCAN1 YJU2 PEAR1 RBM4B TXLNA RAD9A TRIM56 RABGAP1L DDX24 ETV6 NUF2 LPIN2 PCF11 SEC16A SON XPO1 FLNB PGK1 HOMER3 GTF3C3 RPUSD2 MYSM1 ELAC2 KCNQ1 PACS1 TERF2 RC3H1 FLNA MYCT1 SRRM2 ZMYND8 PKP2 PDS5B DHX38 STX10 EEF1B2 IARS1 TRMT6 MYEF2 KIDINS220 POLR1G RECQL5 ZNF511 MCM3 BAP1 RBMS2 CHP1 RTF2 TUT1 AKT1S1 RPL22L1 PRKAR1A XRCC4 SLC12A7 NUP214 SEPTIN2 ARHGAP12 EPC2 SMARCAD1 ZC3H14 RRBP1 SENP6 HDGFL2 SNAPC4 VAMP3 PARP4 RREB1 LCOR RPS6KA4 RRP15 CENPU NDUFAF4 RNF20 KDM6A PAGR1 RGPD6 SART3 TSEN34 ILF3 PPHLN1 DOK1 CC2D1A PIK3C3 NMT1 FBRSL1 PNISR SLC26A6 API5 CCDC88A HDAC1 ARPC1B XAB2 CDK13 DHCR7 NHERF1 DOCK7 ABLIM3 SPICE1 PTMA PPP1R10 MSANTD2 ADNP TET2 IRF2BP1 SCAF1 TCEAL1 PRDM2 IGF2BP2 NUCKS1 LMNB2 TBC1D16 TPR SASH1 NCAPD2 TMEM201 DPYSL3 USE1 MDC1 CCDC9B HACD3 UTP3 SHANK3 FOXC2 CAPN1 EPB41 SF3B1 HDLBP PPIG VEZT PLEKHF1 PHF12 CCDC9 DENND4C RETREG3 RRAS2 OXR1 JUN YWHAZ PRKCD MAP7D3 NACA SIRT6 RB1 RPS14 WDR4 SMC4 MFF WDR33 ZBTB21 ZC3H4 RPL13 LIMA1 ATE1 PHF14 PLEC AGTRAP ACAP3 KIF4A AASDH ACACA FXR2 SMARCA4 ZKSCAN8 CDC16 MIER1 AHNAK POLA1 PGRMC2 R3HDM2 RAF1 KLHDC4 HSP90AB1 YRDC THOC1 CLIP1 ASCC3 CLK1 LRCH3 DNAJA1 SRC XRCC6 BRD4 GJA1 ASPSCR1 VAMP4 CNNM3 TRIM3 MYO9A PKN1 ANAPC1 ARFGAP2 RRP12 LRRFIP2 NOP14 RABL6 PRKAB2 SSH3 NOP56 KPNA3 TK1 TJP1 DHX29 INCENP NSL1 STT3B DHX9 KANK1 FUBP3 GFPT2 TRIM44 SUPT7L ALYREF DDX42 MEX3C CHAF1A CHD7 SCAF11 TRIM33 WDR55 NUMBL TBL1XR1 EMD IRS4 SAMHD1 RGS12 SAMD1 FTH1 FZR1 EIF2S2 ERF ACVRL1 TGIF2 RAD23A NCK1 PFAS DIS3 OXA1L PWWP2A RBM17 RBM23 STARD3NL CPSF2 STIP1 CD2AP BCL2L13 TCEAL3 EEF2 TOP1 TAOK3 BYSL TRAPPC8 IP6K1 CCZ1 AKAP10 KNL1 MRGBP APC MYOF TARDBP MLLT1 AIFM1 CAP1 ZNHIT6 GTPBP1 BCKDHA CD44 SEPTIN7 ZFAND3 GUCY1A1 R3HCC1 SEC22B RBBP6 MME METTL16 MARCKS MSL3 GSDMD SYNRG FAM171A2 PARVA CPNE3 PHKA2 TBC1D15 ZRANB2 ARHGAP29 TFDP1 RALGPS2 DAAM1 PRRC2C ZNF646 CCNE1 RRP7A FOXJ3 FASTKD2 GNL1 HOXA11 CDS2 VAT1 PDZD8 NCK2 TBC1D10B TAF12 GTF3C2 PKP3 ERC1 CEP250 DCTPP1 CENPB U2AF2 NPM1 ARHGEF11 PLA2G4A DDA1 EBAG9 PTPN14 FOXK2 SNAPIN GPRASP2 PYGB ALKBH5 SEC61B GAS2L3 CAV2 RAB11FIP5 RNF31 CLNS1A PRKAR2A PRPF3 NRBP1 LARP4 DOT1L SNAP23 TOX4 NIFK NAV3 GRK6 NKTR DCP1A H1-4 RRAGC MTDH RPLP0 TIGAR FEN1 CANX NOC3L ARHGAP11A TRIP10 LARP4B CDK11A ARL6IP4 CEP170 RRP9 STRN VDAC2 RANBP3 RAI1 EIF4G3 LIMD1 NIBAN2 HELB CDK16 NGRN EPN2 PABIR1 INTS3 HMGA2 CMTR1 GIT1 PPFIBP2 GCN1 PALM2AKAP2 SLC23A2 C19orf33 CHD9 RBL1 CASC3 MTMR3 AEBP2 HMGN1 RNF126 SRSF10 STRIP2 GLCCI1 DICER1 ABL2 NOS3 TMPO OSTF1 CAVIN2 PXN SMN2 PUS7L APEH SRFBP1 IQGAP3 SCFD1 PPFIA1 MICALL1 TRMT1L CHD8 CHAMP1 REEP4 ENSA MPDZ TMCC3 RANGAP1 ACLY VCP TLN1 PKN2 RIN2 MED1 SERPINH1 SIN3B CBX1 IWS1 SBNO1 PPP1CA RALY ARAP3 BRAF PDLIM1 PRMT3 MED13 TUBA1B TBC1D5 NRP1 MACROH2A1 USO1 ATP5F1C CDK11B EIF3D RRP36 TNS3 MACIR AAK1 HDGF CGGBP1 SKP2 SRSF2 MGA NGDN BCAR1 EFHD2 GPALPP1 ITPRID2 STYX ZGPAT TCF20 CCDC88C BMS1 DPYSL2 DMXL2 RBMX2 SHCBP1 MAP3K20 ANAPC4 INPP5F EIF2A POLR2M PAICS PIP4K2B USP6NL OTUD5 SACS HUWE1 MAST4 SUB1 BRD2 SRRM1 AMMECR1L GOLGA4 CYB5B NSRP1 SNRPA1 REST PLPP6 ADSL CDC42EP3 KRT18 BZW2 ADGRL2 USP5 ZFYVE19 SFSWAP ERRFI1 DAXX NFATC4 NAA15 TAGLN2 INPPL1 RANBP1 SNRNP70 PPP1R9B EIF3C AHNAK2 XPO6 SET SOX13 NAGK CHD1 TJAP1 SCAMP4 POLR2A RBM34 RECQL U2SURP SMARCA2 SLF2 PSMD1 TCOF1 PSMA3 MAP4 DDX21 CIT SYTL4 BRCA1 SSBP4 SMARCA5 GSK3B CAPZA2 CDK17 SNX16 PTK2 ZNF318 CDC6 DDX27 SEPTIN9 MEN1 ACAP2 TOMM70 SIX4 TRAPPC9 LRRFIP1 POP4 NAF1 OGFR SENP2 SUV39H1 PROSER2 OTUD4 PSIP1 MED14 OSBP NOL10 OCIAD1 TKT KLHL9 NOP58 FIP1L1 CBX5 RBM25 MNAT1 UTP14A ZNF326 CAPZA1 BBLN CCNYL1 GART USP15 PKM IK ZC3H13 KMT2B RPAP1 ROBO4 STAT1 NCOA7 PABPN1 KLC4 BCL2L12 PTTG2 DENND1A RASIP1 LEO1 AJUBA TNS1 EHD4 FAM171A1 TTC1 SAP130 SAMSN1 MOCS2 CLPX SLC2A6 RNPC3 PGRMC1 TTC28 USP47 GTF2I PRKD3 STK11 BLOC1S3 CCDC86 TIAM1 DDX23 SNX15 NELFE JUP SUN2 SGTA MCM6 SDAD1 PIAS1 IRF2BP2 L3MBTL2 ESYT1 VAPB TBC1D2B QTRT1 ETS1 CAMK4 PHGDH BAIAP2L1 WASHC2A SESN2 PRRC2A NBEAL2 POP1 ADD2 LBR DLGAP4 REPS1 ZNF521 SF3A3 PPP4R2 TBC1D4 UBAP2L RACGAP1 MTMR2 HNRNPUL2 FBXO28 PI4KB FGD1 PWP2 YBX3 MAPK1IP1L CRK MAP1B VIM NELFB HNRNPH1 MBOAT1 CEP43 DEK SF3A1 TRIM28 SNX29 CHRAC1 CACYBP EML4 PRCC ADAM17 MARVELD3 PAPOLA MOB1A ZC3H11A QSER1 HCFC1 CDC42EP1 ERCC6 MDM2 GORASP1 TTC7B TNS2 NPM3 PJA2 LMNB1 SATB2 ZNF768 NEK9 WWC3 CPOX EIF4G1 HNRNPA2B1 CNOT1 MFAP1 VIPAS39 GINS4 CRIP2 SKIC2 CNBP TAB3 KRTCAP2 HPS5 COPA TIMELESS ACSS2 LSG1 RTN4 POM121C TAX1BP3 ZFR NR3C1 ALDOA DBN1 FKBP5 EPB41L1 ABLIM1 ZBTB17 RPS3 NPTX1 SRF RRP1B PTPN12 INO80B ZBTB44 GPSM1 KIAA1671 HSP90AA1 SRSF6 RIF1 ADRB2 SETX RPTOR CHCHD3 HNRNPDL MYD88 ZNF148 PCBP1 SNW1 RMI1 HSPD1 FBXW5 SIRT1 SCAP DOCK5 KDM2B PCIF1 SP3 ADD1 VDAC1 CENPA ADD3 PTPN2 ADAR GPATCH8 N4BP1 SZRD1 LYN FAM120A PACSIN3 CDC42BPA SLTM ZNF316 LRCH4 SSH1 UHRF1 RBM26 RAB8A RAI14 SMG9 SLC7A11 MSL1 BCLAF1 ZNF687 DBR1 NCOR2 AKAP1 NOL4L SLC7A6OS TMEM230 BCL9 PHF6 MBD1 ANXA2 WWP2 TGOLN2 TTC33 DDX59 EIF5B BSG PPIL4 HP1BP3 DYNC1LI2 EHD2 YBX1 CGNL1 LIN54 TMEM115 TMOD3 MT1X ESYT2 PNPLA6 MORC2 NCBP1 TLE3 CCDC82 TSLIG2 AP3B1 CDC42EP4 TMEM123 RBM15B POLDIP3 XRCC1 NAA10 BAG3 SERINC1 RECQL4 SCP2 PDCD11 HDAC2 PPP1CB DPH7 MLLT3 TNRC6A G3BP2 HARS2 ORC6 ERBB2 MARK2 PHACTR4 PPM1G CCNY RPS27A GORASP2 METTL1 RABGAP1 ERAL1 CDC42BPB MCRIP1 LUZP1 CHERP IL6ST LUC7L3 BCR SART1 ANAPC2 RAMAC TRUB1 PPP1R18 SAC3D1 RPS6KA3

Column: 10565_2024_9934_MOESM5_ESM.xlsx-KD_vs_TNF有无差异分析-Gene_Name
Genes (1399): MYH9 SLC7A5 NFATC2 CELSR3 KDM1A MAP7D3 TXLNA HPS5 KMT2D SOWAHC WASHC4 ZMYM2 HAUS6 CTTNBP2 ZNF574 MAPKAPK5 PFKP IFRD1 FOXC1 PAWR TCOF1 ZMYM4 VPS35 CNPY2 ALKBH5 SLX4 ATP11A LRRFIP1 SPATA2 ZNF609 DAG1 MBIP PTPN13 DDA1 TXLNG RBM34 HNRNPA0 SPAG9 ADAR OSBP EIF3A FLYWCH2 PPP1R13L EXOC4 BRCA1 RSRC2 RFTN1 DTD1 IPO11 STOML1 MFHAS1 MBOAT2 LYVE1 SLK PDAP1 MTDH KHSRP FOSL1 INTS1 PRPSAP1 EIF4G1 PCM1 NF1 DCAF6 LARP1 TP53 APC ARHGEF26 SAP30 ILRUN USP8 HDLBP ZNF629 BLOC1S3 PEAR1 AIMP1 SUPT6H EPHB4 RBM14 LUC7L2 SLC16A1 SFPQ ITPKB TRAF2 ZBTB20 RBL2 LSM14A TXLNB PRR12 NRBP1 SH2D3C ERICH1 GATA6 CAV1 RAB3GAP1 LIMA1 ARHGEF40 TARBP2 KATNA1 FKBP4 ZC2HC1A ANXA2 TFAP4 SHTN1 AKAP11 PALMD FRMD4A DLC1 POLR1D ITGB4 EAF1 PPP1R8 ELK3 BNIP3 ARHGAP5 HDAC5 TTF2 RBL1 SH2B1 RRP1B RNFT2 CDK7 CSNK1E MEF2A LYAR SYNPO AHNAK2 BRD7 ZNF318 PACSIN3 MCM5 RAD51AP1 ZNF503 TRIP12 MOB4 SNX8 CEP170 EIF3M THRAP3 NUFIP2 CNOT10 SEMA6B ADGRG1 ARFGAP2 SPEN DCP1A TJAP1 MORC2 PRKAA1 SP4 SLTM R3HDM1 DOCK11 BAZ2B NHSL2 CENPF DSN1 PHC2 ERC1 PRUNE2 RNF26 GMPS DACT3 CRYBG3 PPFIA1 SNAPC5 PYGL PTK2 RTEL1 MACF1 NELFE SMARCA2 TOR1AIP1 FBRSL1 GBF1 PRKAA2 CFAP97 DNAJC5 KIAA1191 SP9 HLCS ZNF513 BRAF PTPN12 CLEC14A MRPS23 CHCHD6 INPP5J PHLDB1 RPL3 JUNB JPH1 TRAF1 PABIR1 TAF6L OBSL1 PTPN14 PLCB4 LEO1 ETS1 POLR2I PLCL2 KDM3B NFATC4 GJA1 RC3H2 EEF1B2 RFC4 LDHB ANKRD11 KPNA6 POLR3G FBXO10 YWHAZ SNRNP200 CCDC93 TP53BP1 MSI1 ABCF1 PPIL2 NAT10 UBR3 KMT2E SIPA1L1 PARP1 TCF20 PRRC2B PRAG1 FCGRT ZGPAT RBM5 RNF25 TBC1D23 TRMT61A ZC3HC1 KDM2B AFAP1 CUL4B PAK2 RBM20 PIK3C2A HDGFL2 ZNF618 CUL9 CNTN5 DDX17 SDF4 TDRD7 QSER1 HNRNPM FIP1L1 ZNF627 SPNS1 VIRMA PEX19 ADD3 HMGA2 THAP4 KIF7 IBTK TTC19 STARD13 CAMK2G UBQLN1 TFIP11 ACIN1 ARHGDIA PDCD11 RING1 HSPA4 KRT18 GIT1 PRPF38B PLEKHG5 LARP4B NASP CCDC59 SRRM2 SERBP1 ROCK2 MRTFB FAM47E EML4 KIFAP3 CHD3 PLK1 ZNF280C FNDC3B RNF113A REXO4 FHOD1 GSK3B MARCKSL1 TANC2 HAT1 PIP4K2B NDRG3 RPL18A RAMAC PAPSS2 HMGA1 LYSMD1 TCIRG1 TBC1D2 PHLDB2 TTC24 DBN1 FEZ2 ORC4 CHMP2B ARHGAP12 PKN1 PARN WWTR1 SSX3 RAB2B SRSF2 PHF2 WNK3 TLE4 ATXN2 NCOA3 PDS5A UTP20 UBE4B DENND1A NUSAP1 BRME1 KIF11 RANBP10 RPS11 GPKOW RAB11FIP1 KIAA0586 KANSL2 PELP1 SARNP SLC4A1AP ARHGEF7 TMEM230 KIF4A DOCK4 CENPC PCDH1 MOV10 SLAIN2 IQGAP1 WNT10B DNAJC1 PARP4 NUP133 SPAST NDRG1 HECW2 ZNF7 PPFIBP1 FCHSD1 VDAC3 NIPBL KDM3A KIF1B CTNND1 MARF1 MRTFA NUP88 S100A13 RPL13 DNMT1 CRTC3 SMN2 WASHC2A RUSC1 TMSB15B PIMREG PPP1CA SET BUB1B MLF1 PRKCD EHBP1 PRKCI NUS1 ZNF239 SPG11 DEPDC1 FLNB RTF1 ASNSD1 CLIP2 PPP6R3 EIF3C DCP1B EZR PRKCQ DKKL1 RASAL2 PARD3 ADAM9 CAPNS1 FRY ARID3A ARHGAP35 DGCR8 RRAGC RABGEF1 FMN2 ZNF24 NCOA7 EPS8 PRKD3 COIL PBXIP1 CHD1L CNKSR3 SRSF10 ITPR3 SPAG5 MPDZ FAM111A ZBTB2 ASAP2 CRACD FKBP8 MSL3 METTL3 SLBP BOP1 SRP14 PDE2A EZH2 CHERP DBNL MDC1 EPS15 CGNL1 CAVIN3 ZHX2 ANXA1 GLCCI1 KHDRBS1 NIFK NPC1L1 SQSTM1 WDR62 ZNF678 TMEM43 GAS2L3 RPS15 CXADR SP2 CHAMP1 SLC26A2 DDX56 ENAH PTPN23 SLC25A20 MATR3 RETREG2 NSF UBN2 MDN1 NRF1 ZNF652 MYBBP1A RACGAP1 SVIL VDAC2 BMS1 TCEA1 PRKDC CWC27 PKP3 EXOSC7 EXO1 AR TMEM51 NSFL1C ZNF740 FAM53C CLIP4 SLC26A6 SNTB1 HERC2 ASCC2 ZNF592 ZNF324B SHANK3 EYA1 SUPT16H SRPK1 CDC42BPA LENG8 RMI1 YTHDC1 CABIN1 DLG5 REV3L CLASRP HOOK3 PNPLA6 OIP5 WRAP53 RPRD1B ZNF512B MCM9 ANKRD17 BRD1 TFDP2 EIF3J NOP56 MEPCE ZNF579 BIRC6 PLEKHG3 WBP11 FAM120A KCTD12 SEC62 RAB7A NT5C EFHD2 TMPO ZMAT3 RITA1 GOLGA2 RAP1GAP2 TSNAX ITPR1 VEZF1 GPRIN1 RAD54L2 BCL2L13 DNAJC19 LNPEP DFFA C2CD5 CKB DMXL2 AHCTF1 MICALL1 ZNF703 NAT1 PKN2 TMOD3 TRMT1 CHD7 SCML1 STK32C SSRP1 ASF1A PRKAB1 UNK RAB34 MIDEAS PALM RIPOR1 PSMD11 ARHGEF12 SCARF2 MAP9 SUGP2 STMN1 HOXC10 MAST3 CASP8AP2 SHROOM2 MAVS MAP2K7 ELOA HNRNPR ZFC3H1 TTK HELZ2 IER5L EDC4 PCBP2 AHCYL1 HMCES PPP1R11 RIOK3 QSOX2 OGFR TLN1 ITGB5 PLEC MTCL1 GLE1 DTL ZNF587B ARHGAP29 LIN54 EIF4B DIS3L2 DYNC1H1 NUP153 PAPOLA VRK2 SGTB RFC1 CDC23 RAP1GAP HEATR6 ARHGEF28 PXN BPIFB4 HIVEP1 MAGI3 ADARB1 MRPS27 CAMK2D LMNB2 TBCB MYO9B SLC7A2 DDX20 ATG9A PLEKHF2 RGS3 DDX3X PLEKHN1 PRKD1 NAB2 ZNF304 GPAT3 DDX39B ARHGAP31 POLR2A FBXW5 IFI16 ZBTB38 GPATCH2 UCHL3 BCAS3 HSPA12B HNRNPA3 ARGLU1 EYA4 GSTP1 PSMA5 CLASP1 MAST4 PARG KLC3 EPB41L2 DENND4C USP32 MARS1 KIAA1671 NFYB TSC2 PALLD METTL6 RCOR1 NUP155 PRKCA UBE2C NUP160 BNC2 SNX1 FKBP3 OPTN LEMD3 TMX1 HELB CLDN11 FTSJ3 PDE3A PHACTR4 PDE5A CPSF6 CWC22 CCNY CETN2 ENO1 KRR1 SLC9A1 LUZP1 C1QBP KMT2B BCL11A TRIOBP HAUS8 ACTR8 ESYT1 AHNAK KIF13B FKBP15 RANBP2 TRIP6 NUCLEOLIN RGS7 FAM110B CAMSAP2 NHSL3 LPCAT2 TOB1 ITGA5 HMGB1 MLF2 TSLIG2 COPE HNRNPA1 FCHO1 PPM1J SGPP1 PALM2AKAP2 SCARF1 TACC3 SAMD4A STAT3 SUPV3L1 SRSF1 HIC2 PKP4 PAXBP1 ZNF57 CLSPN SH3RF1 H1-3 LRIF1 SEPTIN7 ZBTB48 TMEM94 RNF213 INPP4A SUV39H2 ZNF106 MMP1 CAST TFE3 GPS1 WNK2 SND1 ABCC1 PSMA1 DACH1 MAP3K20 CHN1 SRRM1 SCAF11 CEP170B SALL2 C9orf78 EBNA1BP2 FOXO1 ZZZ3 EPB41 SATB2 TBC1D2B PPP1R7 GHDC EDC3 MAST2 CCDC9B GEMIN5 MAD1L1 STX5 ZNF16 MYO5A KAT6A ARID1A RIPK2 SNAPIN SFMBT1 CDK13 WDHD1 SLC29A1 TIMELESS PHLDA2 CD44 CDC5L MIEF1 MYH10 HUWE1 KIAA0930 MLLT6 TLK1 HASPIN TEK SLC39A11 HTT MYCT1 ZNF800 CHEK1 MGA BAZ1A PHRF1 MRPS16 MN1 SPECC1L BRD9 CCDC88A ATG13 CNOT4 ZNF280D TMEM184B PEBP1 SIRT2 LRSAM1 RB1 CCDC97 ATXN2L ZBTB34 LMOD1 PHACTR2 ROCK1 USP6NL GPRC5A OCIAD2 DOCK10 HOXB6 KATNBL1 NSUN2 TNS1 ADD2 MAK16 IKBKE NOP14 C8orf58 TGFBR2 SOX4 BAD GIGYF2 KLC2 SETD1A RPS6KA3 LAYN CSRP1 DBF4 THOC2 STK4 TPD52L1 RER1 PSMC4 VCPIP1 MAP7 RREB1 NACA DDX39A SART3 ZNF446 NAV2 CHD2 ZBTB10 UACA NAP1L1 WASHC2C PRP4K MMRN2 FGD4 INTS5 CAD NRG1 TBC1D5 ADH5 RAI14 PRPF31 HSPB1 PPIG SEL1L AUTS2 OTUD5 ADGRL2 CDK18 ZNF865 TFPT RBBP5 GAB2 SETD2 BLTP3A NCAPD3 GAPVD1 MBD2 PPM1G LIMCH1 BPTF BACC1 UGGT1 ARID3B DNAJB14 DDX5 RIF1 AGTPBP1 PALD1 NUP214 EIF4E2 PCYT1A PIEZO1 MELK OR2G2 CTU2 NPM1 ECE1 FUS CEBPZ KRI1 ATRX AFDN APBB2 RBBP8 IQGAP2 PPP1R9B CPEB4 ZNF185 SRGAP1 DSG2 USP47 NHSL1 RALY PPM1F PTBP1 FIZ1 SLC46A1 SMARCAD1 LRCH4 KMT2A RABGAP1 TASOR ARPP19 TAF2 GPATCH8 CCDC8 SLC39A6 MSH6 ELAC2 RBM26 RALGAPA1 HRH1 BOD1L1 ABCF3 PDLIM7 MAP7D2 EIF4ENIF1 ARHGEF10 ACSM2B IARS1 ZNF687 TP53I11 MAP2 STUB1 PRDM2 MAGEB2 TAF15 INF2 OSMR USP20 H1-4 LRPAP1 FOXK1 VAMP3 PHF8 COPS7A SYNM NCOR1 DCAF12 ZNF337 ESYT2 LMNA CASD1 SUPT5H PEX14 PRPF6 ZBTB8A CEP41 RFX1 PALM3 PLEKHA6 MACROH2A2 CNDP2 VEPH1 SRI RBMX SMARCA4 EPB41L1 IRS4 SHOX2 ICE2 SPRR2B CDK16 NOP58 EED FAM169A PCIF1 PRXL2A SNAP23 ATP10D OSBPL10 PPP1R12A SH3BP1 CHML ARHGEF17 NOP2 WDR44 H1-5 TMEM259 GART GTSE1 CDC25B HECTD1 CDK11B GOLGB1 ARVCF TTC7A TRIM44 GATAD2A NFATC2IP FOXC2 ZNF845 SASH1 DNMBP ZNF791 EPHA2 MAZ TOP2A NUP50 TNS2 DLX6 RBM25 CCM2L CLIP1 TGIF2 NIBAN1 AMOT JPT1 H2AX HIRIP3 YBX3 TJP2 BUD13 PTPRJ PPIP5K1 EHBP1L1 SPINDOC RBCK1 PRRC2A DIDO1 MET AKAP12 DCAF5 PWP1 TMUB1 TOP2B KIF23 IL1RAP NAP1L4 AFTPH SRP72 RPS9 COBLL1 BRPF3 SRPRA KIAA1143 KIF22 ACD TEX10 TNRC18 SMARCE1 KIF1A KIF20A TP53BP2 USP36 METTL2B HJURP PTPRU AKAP1 MAML1 PPFIA3 TPX2 OSTM1 TJP1 ARHGAP32 GMIP NUP98 PRRC2C PARP2 ZMYND8 EPB41L5 FHL2 MCM3 UBE2O STAU1 EVL CARMIL2 CD33 CDR2 ZHX3 C11orf52 BORCS6 URI1 LSR WDR17 CLN6 SMIM1 MPRIP BAG3 ADAM10 POU2F1 RPRD2 SCAF1 HS1BP3 BRF1 ARHGEF15 ZNF711 SLC38A2 AAK1 CREBZF VAMP4 SLC6A15 ATXN10 TRIM22 NCOA1 EP400 PPM1E RBM10 EFR3A TBX3 PPP1R15B NSL1 STX8 PHF14 DAXX PANK4 CCDC92 IQSEC1 PGM3 ANP32B JADE1 RBBP6 VIM GPBP1 EPS15L1 NFX1 SLC5A3 NHERF1 ZC3H18 ZNF460 BTF3 ATN1 CASKIN2 TBC1D10B DTNA HTATSF1 PIK3R2 C8orf33 ITGAV TRPS1 CIPC U2SURP MKI67 DOCK7 CAMSAP3 GPATCH11 DDX55 KPNA2 ZFYVE16 NUDT5 PDLIM5 GIGYF1 NKAP ERCC6L2 MINDY1 TRIO ANAPC1 CDC42EP1 ZNF624 CLU NEXN MAP2K4 CHD4 EIF3L CD99 ARFGEF2 PTPN3 CWC25 NBAS ARFGEF3 CMTR1 SREK1IP1 PML ANK3 NAV3 STK39 RPS2 PKP2 ELF1 PPWD1 MED1 VCL MARCKS RNF10 SRCAP IWS1 ZC3H13 SRSF7 RXRA IRF2BPL PRKCH RAB3IL1 DCTN2 ANKLE2 RUFY1 WDFY3 RAPGEF1 ZFP90 CSE1L LASP1 PSMA2 FAM234B NDRG2 HIC1 SETD3 PICALM PHAX RAD17 CTPS1 CBLL1 PCBP1 CDK5RAP2 GYS1 RPS6KC1 SNIP1 SCRIB GTF2I ARFGAP1 RSF1 MAP4 ZC3H4 KIF21A TMEM179B C11orf96 GOSR1 LSM11 SYNRG NUBP1 PPP1R37 FAT4 NFATC3 PSMD4 ZCCHC8 TIAM1 LSG1 SCYL2 RBBP4 NEDD4L ZNF350 ARHGAP39 NOLC1 MAP3K1 TNIK KAT7 MTFR1L WRNIP1 ARHGAP21 PNISR MLLT10 MAP3K3 INPP5E LUC7L3 CRTC1 CFL1 SEPTIN9 PUM1 CCDC137 KIAA1549L SP100 FAM171A1 ZNF326 KLF2 FBXL2 YIPF6 PHC3 SENP7 BCKDHA LMO7 CCNL2 IFRD2 FARP1 PLEKHA5 RPL27A CNOT12 ABLIM3 TEPSIN TOMM6 ANKHD1 OSBPL1A DOCK8 ARHGEF18 TEX2 DENND5A MYPN SEC16A TRIM28 NOS3 ZBTB11 ECM2 CTNNA1 MYO1C CMTM7 DOT1L TPR HNRNPU HEBP2 PTGR2 SART1 SIRAL1 REPS1 EIF5B OSBPL8 RELCH CLASP2 RSL1D1 MAP2K2 RGPD3 RHBDF2 POU3F2 ARHGEF2 PATJ BCLAF1 CCND1 CIT TAOK1 ZNF507 MAP7D1 PRR3 TIAM2 SYMPK SSH2 FKBP5 RBM33 TRIM47 BACE2 CEP350 ZBTB3 EPN1 MAP1B SMARCC2 PANK2 COG1 CDCA7L ATAD2 POLDIP2 CPSF7 POLDIP3 DLGAP4 SNX2 STK3 CAVIN1 PBX2 SPECC1 BCL9L POLD3 GTF3C1 TLK2 FASTKD4 RBM12B TRIP11 FLNA AEBP2 KIAA1549 FAM117B TNIP1 SHANK2 UTP3 CHMP1A MIS18BP1 RAD23A DENND4A TSC1 STK17B MORC4 REXO1 VBP1 VRK3 AMOTL2 FAM171B ZDHHC5 PSMD2 ENSA LAMTOR1 TSSC4 SDAD1 MAPT RABEPK KLF12 FNBP4 NAA10 ARHGAP23 TBC1D25 TICRR KNL1 WDR11 YTHDC2 SRSF5 GSDME DYRK2 PEAK1 PCF11 CEP192 MAP4K4
